Gene lists read by software from the paper's tables and supplementary files (Rummagene). Names were converted to human gene symbols, whatever the organism studied; row order is not kept.

Genes (44): GSK3B TSPAN18 ZNF804A TENM2 MAD1L1 NOTCH4 DGKH NUP50 BRAP NKAPL AS3MT CALN1 CCDC182 VRK2 MPC2 HLA-F SYT13 DRD2 PON2 RPP21 C1orf167 CADPS2 DCAF6 PGBD1 H2BC5 MTHFR NEURL1 POM121L2 CSMD1 NSD3 RENBP TCF4 CACNA1C GABBR1 GPR161 LSM1 MYO5B ANK3 ARL3 P2RY1 ANKEF1 TBCD ABCA1 ZKSCAN4
Column: 41537_2017_Article_29.nxml--Gene
Caption: a meta-analysis based on GWAS data from China in a relatively large sample (GWAS: 4**3**)  Comparison of single-marker association results of schizophrenia in Chinese population and PGC2 samplePOM121L2NOTCH4RPP21TCF4DGKHZKSCAN4NKAPLPGBD1TSPAN18BRP44LSM1WHSC1L1ZNF804AANK3RENBPCACNA1CMIR137ITIH3/4CALN1CADPS2NEURLMAD1L1MTHFRDCAF6GPR161P2RY1RP11-669M16.1HIST1H2BDLOC101928950LOC100129636HLA-FPON2ABCA1BRAPRP11-101O21.1TBCD, ZNF750TBCDMYO5BANKEF1DRD2C1orf167VRK2GSK3BTENM2GABBR1CSMD1AS3MTARL3SYT13CCDC182NUP50

Paper: PMC5552785
